Source: Rummagene, which extracts columns of genes from supplementary tables. Genes are given as human symbols even where the study used another organism, and not in the table's order.

Genes (5): ARNT, EGLN1, ELOC, EPAS1, HIF3A
Column: JCMM-28-e18019-s001.docx-1-Genes; JCMM-28-e18019-s001.docx-6-Gene

Paper: PMC10805514
